Paper: PMC7992343 (part 2 of 2)
Gene lists read by software from the paper's tables and supplementary files (Rummagene). Names were converted to human gene symbols, whatever the organism studied; row order is not kept.

Column: 12864_2021_7478_MOESM4_ESM.xlsx-S4A_Integrated_Sex-Bias_LncRNAs-Unnamed_38
Caption: identify lncRNAs that are strong candidates for regulatory roles in the liver. We designated **4**  Additional file 4. Table S4
Genes (102): A1BG ABHD2 ACOT2 ADCY1 ALAS2 ARFGAP3 ARRDC4 ARSA ASB2 ATP6V0D2 BCL6 BMPER C6 C9 CC2D2A CCND1 CDCP1 CDX4 CENPM CHRNA4 CSPG5 CUX2 CXCL1 CYP17A1 CYP2U1 CYP7B1 DAPK1 DHTKD1 DLGAP1 ELOVL3 ENPP3 ESR1 EVA1A EXTL1 FAABTP FHIP2A FITM1 FMO1 FMO2 FMO3 FOXO3 FYB1 G6PC1 GAREM1 GBE1 GSTA2 GSTM1 H2AP HAO2 IGFBP1 IHH IL1B IL1R1 IL1RAP IL7 IRS2 ITGA6 KLHL33 LAMA3 LECT2 LRATD2 LRP2BP MCM10 MKI67 MKX MN1 MOB1A MVD NAT8 NUDT7 OLFM2 PDZK1IP1 PEG3 PIK3AP1 PLPPR1 PNRC1 PRAM1 PROM1 RCAN2 RSPH4A SALL1 SCARB1 SCP2 SEL1L3 SH2D4A SH3BGRL2 SIK1 SLC25A19 SLC34A2 SLC7A2 SOCS2 SUSD4 SYBU SYTL5 TDO2 TOX TSKU TTC39C TXNDC5 USP2 UTY WNT4

Column: 12864_2021_7478_MOESM4_ESM.xlsx-S4A_Integrated_Sex-Bias_LncRNAs-Unnamed_39
Caption: identify lncRNAs that are strong candidates for regulatory roles in the liver. We designated **4**  Additional file 4. Table S4
Genes (694): A1CF ABCC2 ABCC4 ABCD3 ABHD5 ACACA ACKR3 ACMSD ACSF2 ACSL1 ACSM1 ACSM3 ACTN1 ACVR1 ACVR2B ADAMTS15 ADAMTSL1 ADAMTSL4 ADAP2 ADARB1 ADCK5 ADCY6 ADGRB2 ADIPOR2 ADRA1B ADRB3 AGL AGPAT1 AGPAT2 AGT AHDC1 AHR AHSG ALAS1 ALAS2 ALB ALDH3A2 ALG10B ALPK2 AMMECR1L ANKRD33B ANPEP APH1B APOC1 APOH APOM AQP8 AREL1 ARFGAP3 ARHGEF17 ARHGEF19 ARHGEF37 ARHGEF7 ARID5B ARL4A ARL4D ARL5B ARMCX3 ARRDC4 ARSA ASGR2 ATG16L1 ATG4D ATOH8 ATP2A2 ATP8B1 ATR AVPR1A AZIN1 B4GALNT1 BACH1 BACH2 BASP1 BAZ1A BCL9L BCR BET1 BHLHE40 BHMT BIRC5 BMF BMPER BRD3 BST1 BTNL9 C1GALT1 C4B C9 CABLES1 CADM3 CAMK1D CARD10 CASTOR1 CBFA2T3 CBS CCDC107 CCDC138 CCDC141 CCDC149 CCDC68 CCN2 CCNB2 CCND1 CCS CDA CDC14B CDCP1 CDK1 CDK18 CDKN1C CDKN2C CDT1 CEBPA CELA1 CENPI CENPM CES4A CHAF1B CHCHD7 CHD1L CHD3 CHEK1 CHRNA4 CHRNE CHUK CIART CLCF1 CLDN3 CLEC2D CLPTM1L CNOT12 CNTFR COBLL1 COG3 COL12A1 COL15A1 COLEC12 COLGALT2 CORIN COX7A2L CPNE2 CREB3L2 CRP CSTF3 CUX2 CXADR CXCL1 CYB5A CYP1A2 CYP46A1 CYP7A1 DCAF11 DCAKD DDAH1 DEPDC1 DERL1 DEXI DHCR24 DHRS4 DIO3 DKK3 DNAJB1 DNASE1L3 DTL DTX4 DUSP16 DUSP6 DYNLL1 DYRK1B E2F2 ECH1 ECT2 EDEM3 EEIG1 EEPD1 EGFR EGR1 EIF1AX EIF4EBP1 ELL3 ELOVL1 ELOVL2 ELOVL3 ELOVL6 EMC2 ENHO EPAS1 ERBB3 ERCC3 ERN1 ERRFI1 ETFBKMT ETNPPL EXTL1 EZR F11 FABP5 FAM107B FAM110C FAM13A FAM219A FAM222A FASN FBP1 FBXO30 FBXO31 FBXO34 FBXW9 FDFT1 FGD6 FGF1 FHIT FICD FIGN FIGNL1 FLNB FMO2 FMO3 FMO5 FMOD FOXQ1 FSCN1 FXYD7 FZD4 G6PC1 GADD45G GALNT11 GALT GAREM1 GAS6 GBE1 GBF1 GCNT2 GDF15 GFRA1 GINM1 GINS2 GLO1 GLRX5 GLUL GMNN GNA14 GNMT GPAM GPR18 GPRC5C GPX1 GRHPR GRIK4 GRTP1 GSTA3 GSTM1 GSTM3 GTPBP4 H2AP HAND2 HAO2 HDDC3 HELLS HES6 HEXB HGFAC HIF1A HINT1 HNRNPUL1 HOOK1 HOOK2 HSD17B11 HSD17B2 HSD17B6 HSD17B7 HSF2 HSP90AB1 HSPA13 HSPA2 HSPA4L HSPA5 HSPA8 HSPH1 HUNK HYAL3 HYOU1 ID4 IDE IDI1 IGF1 IGFALS IGFBP1 IGFBP2 IKBKE IKZF4 IL6R IL7 ILDR2 INF2 INSC INSIG1 INSIG2 INTS2 IPO7 IRF2BP2 IRF5 IRS2 ITIH2 ITPR1 JADE2 JAZF1 JUN KBTBD12 KCNK5 KDELR2 KIF13B KIF15 KIF16B KIF18B KIF26B KISS1 KLF9 KLHL3 KLHL33 KNG1 KNL1 KPNA2 KRT18 KYAT3 LACC1 LACTB2 LARP1B LATS1 LECT2 LIG1 LIMA1 LINGO4 LIPC LMBRD2 LPGAT1 LRP1 LRRC3 LRRC59 LRRFIP1 LRRFIP2 LSS LTC4S LUC7L3 LYSMD3 LZTS2 MACROH2A2 MAD1L1 MAFB MAFG MAL2 MANF MAP2K1 MAP3K13 MAT1A MBNL2 MCM10 MCM5 MEGF9 METTL1 MFSD2A MGMT MGST1 MICAL2 MID1IP1 MKI67 MLLT6 MLXIPL MMADHC MMD MMP14 MMP15 MMS22L MORF4L2 MREG MSANTD2 MSH6 MTFR2 MX2 MYLK NAB2 NADK NAT9 NCAM2 NCAPG NCAPG2 NEB NEBL NECTIN2 NEDD9 NEK2 NEO1 NFE2L1 NFE2L3 NFIB NFIL3 NMRK1 NNMT NOL10 NOP58 NPB NR0B2 NR1D2 NR6A1 NREP NRG1 NRG4 NRIP1 NRM NRN1 NSUN7 NT5M NUDT7 OAF ODF2 ONECUT1 ONECUT2 OSBP OSTC OXNAD1 P2RX4 P4HB PACSIN3 PAPSS2 PARD3B PCBP1 PCBP4 PCK1 PCNA PCSK5 PCSK9 PDE3B PDE4A PDE6C PDE6H PDGFA PDIA4 PDIA5 PDP2 PDZD2 PDZK1 PDZK1IP1 PEF1 PEG3 PEPD PGLYRP2 PGRMC1 PHLDA1 PHLPP1 PHOSPHO1 PICALM PIGR PIK3AP1 PIK3CB PIM1 PLAA PLCL2 PLEKHB1 PLEKHG6 PLK1 PLK5 PLPP3 PLPPR1 PLXNA1 PLXNB1 PNRC1 POC1B PODN POLA1 POR PPARA PPARGC1A PPIL4 PPP1CC PPP1R3C PPP1R3G PPP2R1B PPP4R4 PRC1 PRDX1 PRDX6 PRELID2 PROM1 PRXL2B PSEN2 PSMB5 PSMD1 PTGES PTGR3 PTK6 PTP4A1 PXYLP1 PYGL QSOX1 RAB11FIP4 RAB17 RAB30 RABGGTA RABIF RACK1 RAN RANBP2 RAPGEF2 RAPGEF4 RARB RARRES1 RASSF8 RBL1 RBP1 RGS16 RHBDD2 RHOBTB3 RINT1 RIOK2 RIPOR2 RMI2 RNF11 RNF152 RNF169 RNLS RNPS1 RPIA RPL22L1 RPL27A RPL3 RPLP1 RPS11 RPS12 RPS13 RPS14 RPS5 RRM1 RRM2 RSBN1 RSU1 RTN4RL1 RUSC2 S100A8 S1PR1 SAA2 SC5D SCAI SCARB1 SDC3 SDR9C7 SEC11C SEC23B SEC24A SEC24D SEC31A SEC61A1 SEC61G SEL1L3 SETD4 SH2B2 SH2D4A SHCBP1 SHISA8 SHROOM1 SIGMAR1 SIK1 SIPA1L1 SIRT3 SLC10A2 SLC13A5 SLC15A4 SLC16A12 SLC16A2 SLC17A2 SLC17A9 SLC1A4 SLC22A3 SLC23A1 SLC25A37 SLC2A2 SLC34A2 SLC35G1 SLC39A11 SLC41A1 SLC43A1 SLC44A3 SLC45A3 SLC4A4 SMARCA2 SMIM14 SMIM15 SMOC1 SMOC2 SND1 SNTG2 SOCS2 SOCS3 SORBS3 SORCS3 SOS1 SOX5 SP4 SPCS3 SPECC1 SPOCK2 SPRYD7 SPTBN2 SQOR SREBF2 SRSF5 SRXN1 SSR2 SSR3 ST3GAL1 ST3GAL4 STAM STEAP3 STEAP4 STIL STIM2 STK40 STMN1 STON2 STRN STT3A STT3B SULF2 SUSD6 SVIL SYBU SYN3 SYNE1 SYNE3 SYTL5 TAT TBC1D30 TCEA3 TDO2 TFDP1 TGFBR2 TGM2 THRSP TIFA TLCD4 TLN2 TLR5 TMEM125 TMEM214 TMEM39A TMEM41B TMT1B TMTC4 TNK2 TOPBP1 TOR1B TPM1 TPO TPP2 TPPP TPX2 TRABD TRAM1 TRIM56 TRIP13 TSHZ2 TSKU TTK TTLL8 TTPA TUBA1C TXN TXNDC5 UBB UBC UBE2E2 UGT1A10 UPP2 USO1 UTRN VAV2 VCAM1 VCPIP1 WEE1 WFIKKN1 WNT2 WNT4 WNT5A WNT5B XIRP1 XKR9 XPO4 ZBTB16 ZBTB7C ZC3H6 ZFHX2 ZFP36L1 ZNF292 ZWINT ZYG11A

Column: 12864_2021_7478_MOESM4_ESM.xlsx-S4A_Integrated_Sex-Bias_LncRNAs-Unnamed_40
Caption: identify lncRNAs that are strong candidates for regulatory roles in the liver. We designated **4**  Additional file 4. Table S4
Genes (300): AADAT ABCA6 ABHD2 ACMSD ACOT1 ACOT9 ACSL1 ADCK5 ADTRP AGXT AHCY AJUBA ALB ALDOB AMIGO2 ANG ANKRD33B ANO6 ANXA1 ANXA3 APBB1IP APOC4 APOM AQP8 ARG1 ARHGDIA ARHGDIB ATL2 ATOSA ATP6V0D2 AVPR1A BAIAP2L1 BANP BCL6 BHMT BRAP C8B CAMK1D CAVIN1 CBS CCDC3 CCND1 CCR5 CD163 CD180 CD36 CD53 CD84 CD93 CDKN1A CFD CFHR1 CIDEA CKB CLEC4G CLEC7A CMKLR1 CMPK2 CNTRL COL14A1 COL15A1 COL1A1 COL4A1 COL5A1 COLEC10 COTL1 CPS1 CRTAP CSF2RA CTH CYP17A1 CYP1A2 CYP7A1 CYP7B1 CYRIB DDI2 DENND2B DNAJB1 DNASE1L3 DOCK10 DPT DPYD EGFR EHD2 EHD3 EIF4E3 ELOVL2 ELOVL3 ELOVL5 EMILIN1 ENHO ERRFI1 ETNPPL EZR FAM13A FBP1 FBXO31 FBXO34 FCGR1A FDFT1 FERMT3 FLNA FSCN1 FSTL1 FYB1 G6PC1 GALNT10 GAS6 GBE1 GFRA1 GLS GLYCTK GSTM3 GSTT2 GTF2E1 HAUS8 HES1 HEXB HGD HNF4A HPD HSD11B1 HSD17B7 HSPA8 HSPH1 ID3 IDI1 IER5 IFI30 IFIT1 IGFBP1 IGFBP2 IGFBP7 IGSF6 IKBKE IL10RB IL6R INPP5D INSIG1 INTS6 IRF8 ITGA8 ITGB2 ITIH2 ITM2C KCNK5 KCNN2 KCTD12 KCTD17 KIFC3 KLF15 KLKB1 KRT8 KYAT3 KYNU LAIR1 LBH LCN2 LCP2 LGALS1 LGALS3BP LIPG LOXL2 LPL LRATD2 LSS LY6E LY6S LY86 MAN1C1 MARCKS MAT1A MCM10 MFSD2A MPV17L MRPL15 MSN MSR1 MVD MYOF N4BP2 NANS NEB NEDD9 NENF NIBAN1 NLRP12 NNMT NR1I4 NREP NSDHL OLFML3 ORM2 OXCT1 PAH PANK1 PCK1 PCOLCE PCSK9 PDE4B PDIA5 PIM3 PIP4K2A PLA2G7 PLAC8 PLCXD2 PLEKHA1 PLEKHB1 PLEKHO1 PLEKHO2 PLSCR1 PMEPA1 POR PPA1 PPP1R18 PPP1R9A PROX1 PTPRB RAB30 RAB3IL1 RAC2 RAD51B RAPGEF4 RBP1 RBP4 RGS16 RHBDD2 RHBDF1 RNF125 RPS6KA1 RRAGD S1PR2 SAA2 SALL1 SCD SDR9C7 SELPLG SLC10A1 SLC16A10 SLC17A2 SLC22A5 SLC25A13 SLC25A15 SLC25A19 SLC25A22 SLC25A32 SLC25A47 SLC29A1 SLC38A2 SLC38A4 SLC44A3 SLC50A1 SLC6A8 SLC7A2 SLCO2A1 SMOC2 SOAT1 SOCS3 SORBS3 SPATA2L SPTLC2 SSBP4 ST3GAL5 STEAP4 SUSD4 SYK TAGLN2 TAT TBC1D30 TBC1D31 TBXAS1 TDO2 TFRC TGM2 THRSP TIAM2 TIFAB TLE3 TMEM243 TMTC2 TPD52L1 TPM1 TRIM47 TSPAN33 TUBA1B TUBA4A TUBB6 UBA7 UBC UCP2 UGT2A3 URAD USP18 USP6NL VAV1 VCAM1 ZAP70 ZEB2 ZFP36 ZFPM1

Column: 12864_2021_7478_MOESM4_ESM.xlsx-S4A_Integrated_Sex-Bias_LncRNAs-Unnamed_41
Caption: identify lncRNAs that are strong candidates for regulatory roles in the liver. We designated **4**  Additional file 4. Table S4
Genes (54): ABCA1 ADIPOQ AGT AHSG APOB APOC3 APOE CD36 CEBPA CMKLR1 COL1A1 CRP DPP4 ESRRA FASN FDFT1 FOXA1 GOT2 GSTM1 GSTT1 HAMP HFE HSD11B1 IGF1 IL1B IL6 INSR IRS2 KLF6 LCN2 LEPR LYPLAL1 MAP4K5 NFE2L2 PEMT POLR2D PPARA PPARD PPARGC1A PPP1R3B PRF1 RBP4 SAMM50 SIRT6 SLC17A5 SLC27A5 SREBF2 STAT3 TLR4 TNFSF10 TRIB1 UCP2 XBP1 ZGLP1

Column: 12864_2021_7478_MOESM4_ESM.xlsx-S4A_Integrated_Sex-Bias_LncRNAs-Unnamed_42
Caption: identify lncRNAs that are strong candidates for regulatory roles in the liver. We designated **4**  Additional file 4. Table S4
Genes (52): ABCA1 ADIPOQ AGT AHSG APOB APOE CD36 CEBPA CMKLR1 COL1A1 CRP DPP4 F11 FASN FDFT1 FOXA1 GOT2 GSTM1 GSTT1 HAMP HFE HSD11B1 IGF1 IL1B IL6 INSR IRS2 KLF6 LCN2 LEPR LYPLAL1 MAP4K5 NFE2L2 PEMT POLR2D PPARA PPARD PPARGC1A PPP1R3B PRF1 RBP4 SAMM50 SIRT6 SLC17A5 SREBF2 STAT3 TLR4 TNFSF10 TRIB1 UCP2 XBP1 ZGLP1
